Gene lists read by software from the paper's tables and supplementary files (Rummagene). Names were converted to human gene symbols, whatever the organism studied; row order is not kept.

Genes (19): FRRS1L, GPR162, KIFC2, PRKACB, ARHGEF9, CPEB4, ZBTB18, THUMPD1, TMEM120B, PDCD4, SSBP4, ICAM5, GRIA1, BAIAP2, SLITRK4, GRM1, ATP13A3, NISCH, FAM168B
Column: JPN-240026-at-2.pdf-97-LIMD2_1

Genes (16): IGSF8, PKIA, ITPKA, PAK6, FBXO31, ICA1L, KBTBD11, CPNE5, ANKS1B, IFT122, TMEM167B, PUM1, SLC35F1, SYNGAP1, MAST3, PCMTD2
Column: JPN-240026-at-2.pdf-98-SEZ6L1

Genes (18): ITPKA, TMEM167B, IFT122, CPNE5, ICA1L, SYNGAP1, KBTBD11, PUM1, FBXO31, MAST3, IGSF8, ANKS1B, PKIA, PAK6, CAMK1D, PCMTD2, SLC35F1, NEUROD2
Column: JPN-240026-at-2.pdf-98-SEZ6L

Genes (14): NAGPA, DGKI, CHD3, OCRL, RABL2B, KCND3, KALRN, CLIP4, SDCBP, RASA1, SH3GL1, NUDT4, CKAP4, ZFPM2
Column: JPN-240026-at-2.pdf-99-PRRT21

Genes (18): CLIP4, NUMBL, PLPPR4, GNG2, SH3GL1, NAGPA, SDCBP, RABL2B, KCND3, GABRB2, NUDT4, OCRL, ZFPM2, CKAP4, CHD3, DGKI, KALRN, RASA1
Column: JPN-240026-at-2.pdf-99-PRRT2

Genes (14): CDH13, SRRM3, AGO1, NUAK1, SH3BP5, TUSC1, CACNB3, KCNJ9, PTGR1, SUGP2, STAT2, DOCK3, CEMIP2, OGA
Column: JPN-240026-at-2.pdf-100-DAB1

Genes (19): CDH13, OGA, SUGP2, STAT2, FKBP1A, SRRM3, PCDH8, SLC17A7, AGO1, SH3BP5, SNCB, NUAK1, KCNJ9, TUSC1, CEMIP2, CACNB3, PTGR1, DOCK3, APMAP
Column: JPN-240026-at-2.pdf-100-DAB1_1

Genes (15): SUN1, PIAS1, SCN2B, FNDC3A, TACC1, DGKD, ACTN2, SPEG, SNAP47, SMARCA2, MPP2, FAM110B, HACD2, CBFA2T2, ULK1
Column: JPN-240026-at-2.pdf-101-INTS11

Genes (18): SMARCA2, SCN2B, SPEG, FAM110B, SEZ6, SUN1, CBFA2T2, TACC1, SNAP47, PIAS1, MPP2, GRIN1, ULK1, CREG2, HACD2, ACTN2, DGKD, FNDC3A
Column: JPN-240026-at-2.pdf-101-INTS11_1

Genes (15): PIK3R1, KCTD17, KCNQ3, CFAP20, PBX1, GAS7, ZFAND6, PABPN1, STRN4, PPP1R13B, TANC2, CACNA1B, CD200, SNAPC3, SLC9A7
Column: JPN-240026-at-2.pdf-102-LUC7L

Genes (19): PPP1R13B, RHBDD2, ZFAND6, PBX1, STMN4, KCTD17, TANC2, SLC9A7, CACNA1B, ENC1, YJEFN3, PABPN1, PIK3R1, GAS7, STRN4, CFAP20, KCNQ3, CD200, SNAPC3
Column: JPN-240026-at-2.pdf-102-LUC7L_1

Genes (17): RPL4, PDK2, PMEPA1, GRK2, GATAD2B, SAT2, ZCCHC17, ZBTB16, IP6K1, NCOA1, SYNPO, RNF112, REEP5, IFNGR2, ANK3, PPP1CB, LMO2
Column: JPN-240026-at-2.pdf-103-NCS11

Genes (19): GATAD2B, ZCCHC17, IFNGR2, RPL4, PMEPA1, GRK2, REEP5, LMO2, UBE2QL1, PNCK, IP6K1, RNF112, ANK3, NCOA1, ZBTB16, PDK2, SYNPO, SAT2, PPP1CB
Column: JPN-240026-at-2.pdf-103-NCS1

Genes (16): ZBTB44, CRY2, CPNE3, GTPBP1, NCBP2, TMEM131, XPO7, AKAP8L, JAZF1, RBFOX3, RHOBTB2, PEA15, FAM13B, RGS14, DSTYK, ABR
Column: JPN-240026-at-2.pdf-104-ANKRD33B

Genes (18): AKAP8L, FAM13B, PEA15, RBFOX3, JAZF1, XPO7, GTPBP1, JUND, ABR, RGS14, CPNE3, GRIN2B, NCBP2, DSTYK, CRY2, RHOBTB2, ZBTB44, TMEM131
Column: JPN-240026-at-2.pdf-104-ANKRD33B_1

Genes (14): RAB11FIP4, RASGEF1A, PISD, FHL1, BTRC, SLK, ARHGEF7, SESN3, PPFIA4, C14orf132, MRAS, C5orf24, ANKRD42, CLASP1
Column: JPN-240026-at-2.pdf-105-CSRNP3

Genes (18): PISD, SLK, LGI1, ATP2B2, PPFIA4, C5orf24, BTRC, RASGEF1A, CLASP1, RAB11FIP4, FHL1, MRAS, CTXN1, ANKRD42, ARHGEF7, ATP2B3, SESN3, C14orf132
Column: JPN-240026-at-2.pdf-105-CSRNP3_1

Genes (14): SLIT3, RC3H2, VPS26B, DDX17, RBM5, GRIK2, FOXJ3, GOLGA8B, AMPD2, UBTF, MMS19, PIANP, LASP1, OGT
Column: JPN-240026-at-2.pdf-106-TMEM25

Genes (19): RBM5, UBTF, RUNDC3A, GOLGA8B, GRIK2, PIANP, AMPD2, BASP1, STXBP1, LASP1, SLIT3, OGT, MMS19, HPCAL1, VPS26B, NPTN, RC3H2, DDX17, FOXJ3
Column: JPN-240026-at-2.pdf-106-TMEM25_1

Genes (15): ALDH3A2, ETS2, TMEM170B, LRP11, FAM131B, PNISR, GTF3C1, CPSF6, HTATSF1, HNRNPH1, CHST11, CCDC47, TBR1, SCN1B, DDX5
Column: JPN-240026-at-2.pdf-107-SORL1

Genes (19): DDN, SCN1B, TBR1, LRP11, GTF3C1, TMEM170B, NECAP1, HNRNPH1, CHST1, TSPAN7, CCDC47, PNISR, ALDH3A2, CPSF6, HTATSF1, ETS2, FAM131B, SLC4A10, DDX5
Column: JPN-240026-at-2.pdf-107-SORL1_1

Genes (13): DBN1, GID8, SIPA1L3, ZMIZ1, MBTPS1, MBLAC2, CIPC, JOSD1, AGFG1, KBTBD6, SH2D5, ZMYM3, PCNX1
Column: JPN-240026-at-2.pdf-108-CACNA1I

Genes (19): MBTPS1, AGFG1, SIPA1L3, ZMYM3, ZMIZ1, CIPC, SH2D5, CELF5, GID8, PNMA2, PSD3, ORAI2, KBTBD6, MICAL2, JOSD1, MBLAC2, ATP6V1G2, PCNX1, DBN1
Column: JPN-240026-at-2.pdf-108-CACNA1I_1

Genes (13): PSRC1, MZT1, TMX4, C15orf61, ZNF706, ARHGAP1, DTX3, ABCC5, NOVA1, CAMSAP2, CTIF, FAM241B, NLK
Column: JPN-240026-at-2.pdf-109-TOMM20

Genes (19): ZNF706, NOVA1, C15orf61, DAGLA, ABCC5, CAMSAP2, PSRC1, ADCYAP1R1, PTPRO, CTIF, MZT1, DTX3, FXYD7, NLK, LUC7L3, SLC9A6, ARHGAP1, FAM241B, TMX4
Column: JPN-240026-at-2.pdf-109-TOMM20_1

Genes (12): EPM2AIP1, KCTD13, SF3B3, CHST15, SNRNP70, SNN, SCAMP1, TBC1D10B, ADGRB3, AP1AR, RPN2, CIRBP
Column: JPN-240026-at-2.pdf-110-ZRANB2

Genes (19): RPN2, TBC1D10B, CELF2, PNMA8A, SYT4, CHST15, SF3B3, SNN, KCNC2, SNRNP70, ADGRB3, EPM2AIP1, MT1G, KCTD13, SCAMP1, AP1AR, DKK3, CAP2, CIRBP
Column: JPN-240026-at-2.pdf-110-ZRANB2_1

Genes (12): FEZ2, NALCN, BAG4, SPIN1, KLF13, DENND5B, CACNG3, AKAP11, ARFGAP1, CGREF1, GRAMD1B, YPEL5
Column: JPN-240026-at-2.pdf-111-BRSK2

Genes (19): SLC2A3, CGREF1, DENND5B, ARFGAP1, AKAP11, NRXN1, NALCN, GRIN2A, GRAMD1B, DLG4, YPEL5, MMD, CACNG3, KLF13, TSC22D1, FEZ2, NTRK3, SPIN1, BAG4
Column: JPN-240026-at-2.pdf-111-BRSK2_1

Genes (15): JAKMIP1, IPO5, TMEM132B, MYCBP2, TTC7B, MYH9, TMEFF2, RAB40C, P4HTM, LEMD3, C1QTNF4, TRIM44, STARD3, JPH4, KCNMA1
Column: JPN-240026-at-2.pdf-112-C1orf21

Genes (19): P4HTM, C1QTNF4, JPH4, RAB40C, GABBR2, LEMD3, SUSD4, TMEFF2, KCNMA1, JAKMIP1, IPO5, GMFB, MYCBP2, TRIM44, STARD3, TTC7B, TMEM132B, MADD, MYH9
Column: JPN-240026-at-2.pdf-112-C1orf21_1

Genes (14): SPTAN1, C2CD2L, AHI1, LMTK3, PIGT, GGT7, SGTA, HNRNPH3, INPP4A, EIF4E3, AMD1, SS18L2, CDH2, ADNP
Column: JPN-240026-at-2.pdf-113-ATG13

Genes (19): GGT7, HNRNPH3, SGTA, C2CD2L, DIRAS2, SPTAN1, EIF4E3, AMD1, SS18L2, PCSK2, INPP4A, CDH2, PIGT, NRCAM, LMTK3, AHI1, SYT13, NBL1, ADNP
Column: JPN-240026-at-2.pdf-113-ATG13_1

Genes (13): CARM1, ZNF483, EGLN2, RABGAP1L, EXOSC6, SSTR2, MPC2, INAFM1, NCEH1, TNRC6B, HNRNPA3, NEURL1, CDS2
Column: JPN-240026-at-2.pdf-114-CNIH1

Genes (19): MPC2, NRP2, NEURL1, SLC60A1, MMP17, CARM1, INAFM1, HNRNPA3, TNRC6B, C1orf216, ADARB1, EXOSC6, EGLN2, ZNF483, SSTR2, UNC5A, RABGAP1L, CDS2, NCEH1
Column: JPN-240026-at-2.pdf-114-CNIH1_1

Genes (13): GRIPAP1, GLYR1, SRRM2, MPRIP, LARGE1, ARFRP1, UBE2Z, SIK3, H2AZ2, HNRNPDL, MESP1, PI4KB, SF1
Column: JPN-240026-at-2.pdf-115-RGMB

Genes (19): ACTR3B, ERC2, PAM, SIK3, SRRM2, MPRIP, CDIP1, MESP1, ARFRP1, GLYR1, GRIPAP1, NELL2, LARGE1, ZCCHC12, H2AZ2, SF1, UBE2Z, HNRNPDL, PI4KB
Column: JPN-240026-at-2.pdf-115-RGMB_1

Genes (16): ZFAND5, KCNC1, SRSF11, SLITRK5, HMGN3, RNF145, MSL1, DCAF6, ILF3, PCDH19, ARMCX2, SPCS3, NFIX, SERP2, CBX5, C19orf12
Column: JPN-240026-at-2.pdf-116-FBXO11

Genes (19): KCNC1, ILF3, PLPPR2, RNF145, SPCS3, PCDH19, SLITRK5, HMGN3, SRSF11, ARMCX2, LY6E, GP1BB, MSL1, CBX5, C19orf12, ZFAND5, SERP2, NFIX, DCAF6
Column: JPN-240026-at-2.pdf-116-FBXO11_1

Genes (12): NSD3, MTFR1L, MICU3, ZFYVE27, FABP5, CLIP1, ATN1, ZNF580, ELFN2, SUMO2, RAP1GAP2, AFF4
Column: JPN-240026-at-2.pdf-117-ARGLU1

Genes (19): ZNF580, NSD3, PRKCZ, MICU3, CHL1, MT1X, VMA21, AFF4, SUMO2, MTFR1L, ELFN2, RAP1GAP2, ATN1, CLIP1, DGKZ, ARF3, SORT1, FABP5, ZFYVE27
Column: JPN-240026-at-2.pdf-117-ARGLU1_1

Genes (11): NFIB, EIF4A1, RNPS1, KCNF1, ZER1, DPF1, EPN1, NEDD4L, KCTD12, DDX39B, SGCB
Column: JPN-240026-at-2.pdf-118-UBE2I

Genes (19): ZER1, SGCB, ATP6V1H, CCDC28A, DPF1, ATP2B1, KCTD12, EPN1, LONRF2, EIF4A1, KCNF1, NEDD4L, SYBU, NFIB, RNPS1, MTPN, TSPYL4, WASF1, DDX39B
Column: JPN-240026-at-2.pdf-118-UBE2I_1

Genes (19): CLCN4, FUS, EEF1A1, IFI6, EIF4B, MAPRE3, UNC13A, CRELD1, CNTNAP1, ARID1B, PPP4R4, DNAJC5, DGCR2, UBE2W, MYT1L, GRIK5, CAB39, SUMO3, GRB2
Column: JPN-240026-at-2.pdf-119-SMAP2_1

Genes (15): NKAIN3, USP11, PCSK1N, MYDGF, AP1S1, MACROH2A1, ADD2, LYSMD2, MEAF6, CHD5, MAP4, MOB1B, HNRNPU, WRNIP1, KCNH3
Column: JPN-240026-at-2.pdf-120-DCLK11

Genes (19): USP11, MAP4, WRNIP1, MEAF6, NKAIN3, RAP2B, LYSMD2, CHD5, PCSK1N, MACROH2A1, GDI1, MYDGF, MOB1B, AP1S1, HNRNPU, KCNH3, ADD2, HMGN2, LIMCH1
Column: JPN-240026-at-2.pdf-120-DCLK1

Genes (19): GNG10, SVOP, CELSR2, SSU72, ZMYND11, CYFIP2, SUN2, ATCAY, MAP2K1, ABI2, GABRA1, B4GALNT1, SEPTIN3, MAP7D1, ADAM11, SPTBN2, PLEKHG5, CLCN7, NRXN2
Column: JPN-240026-at-2.pdf-121-USP22

Genes (13): ZSCAN18, ADD1, PJA1, RNF7, EWSR1, MAP6, ATRNL1, FBXW11, DLG3, RBFOX2, ZFTRAF1, NUDC, ZFR
Column: JPN-240026-at-2.pdf-122-ARNT2

Genes (19): FAIM2, EVL, PJA1, ZFTRAF1, ADD1, ATRNL1, MAP6, ZSCAN18, RBFOX2, ZFR, EWSR1, FBXW11, DLG3, SREBF2, CAMK2A, MAGEE1, UBE2K, NUDC, RNF7
Column: JPN-240026-at-2.pdf-122-ARNT2_1

Genes (12): HNRNPH2, ASTN1, MORF4L2, UBE2B, COX7A2L, OGDHL, SGIP1, ZNF428, UBE2Q1, DDX6, WDR82, PUM2
Column: JPN-240026-at-2.pdf-123-TRIO1

Genes (19): TSPYL2, ENO2, UBE2Q1, SGIP1, CRMP1, FBXO44, ENTPD6, COX7A2L, NUDCD3, PUM2, BLCAP, UBE2B, MORF4L2, ZNF428, OGDHL, DDX6, WDR82, HNRNPH2, ASTN1
Column: JPN-240026-at-2.pdf-123-TRIO

Genes (12): SUMO1, CCDC6, APLP2, CHMP3, POLR2A, DYNLL2, DOCK4, TUSC3, PCBP1, HNRNPC, CAMLG, SFPQ
Column: JPN-240026-at-2.pdf-124-ZMAT2

Genes (19): SUMO1, TUSC3, CCDC6, NAP1L3, APLP1, PRRT1, DOCK4, HNRNPC, DYNLL2, SPRYD3, POLR2A, SEZ6L2, SFPQ, NCKAP1, APLP2, CHMP3, PCBP1, CAMLG, ZYG11B
Column: JPN-240026-at-2.pdf-124-ZMAT2_1

Genes (13): GPC1, RPRD1A, CDC37, DCTN3, PPP1R12A, SRSF3, MXRA7, PYGB, ACTR3, MAST1, EIF3E, SHISA4, PSD4
Column: JPN-240026-at-2.pdf-125-TERF2IP

Genes (19): MXRA7, PPP1R12A, GPC1, DCTN3, PSD, RPRD1A, SLC25A23, LY6H, EIF3E, CDC37, MAST1, SRSF3, PYGB, ACTR3, SHISA4, NSG2, PREPL, GPR155, THY1
Column: JPN-240026-at-2.pdf-125-TERF2IP_1

Genes (10): HNRNPA1, SRSF5, TCEAL2, STX1B, TMED10, TPM3, STK25, C11orf58, CSNK1D, METTL26
Column: JPN-240026-at-2.pdf-126-TMEM59L1

Genes (19): STX1B, METTL26, STK25, RAB2A, PIN1, CACNB1, UBQLN2, TMED10, SRSF5, HNRNPA1, CNRIP1, CSNK1D, HPCA, ST8SIA3, BEX1, C11orf58, TCEAL2, TPM3, PRNP
Column: JPN-240026-at-2.pdf-126-TMEM59L

Genes (10): RANGAP1, PSAP, NCOR2, COA3, HNRNPA0, SNU13, NAPG, TNPO2, SRM, SCN2A
Column: JPN-240026-at-2.pdf-127-CHCHD61

Genes (18): HK1, DPP6, GPRASP1, SNU13, PSAP, TM2D3, TNPO2, RANGAP1, KIAA0513, COA3, FASN, NCOR2, MAPK8IP3, SCN2A, HNRNPA0, NAPG, SRM, SUB1
Column: JPN-240026-at-2.pdf-127-CHCHD6

Genes (10): PIP4K2B, GABBR1, PDE2A, PIGQ, ARLN, DNAJB6, BEX4, LRP1, PAFAH1B2, DCTN1
Column: JPN-240026-at-2.pdf-128-PAK31

Genes (19): BEX4, PODXL2, DCTN1, KIAA1191, GABBR1, PLD3, CDC50A, ARLN, TMEM158, DNAJB6, BEX2, PPM1E, DMXL2, PGM2L1, PDE2A, PAFAH1B2, PIP4K2B, GPI, LRP1
Column: JPN-240026-at-2.pdf-128-PAK3

Genes (19): SLC24A3, B4GAT1, PACSIN1, PJA2, LSAMP, ADGRL1, NLRP1, TMEM178A, FAM171B, NDN, ISCU, KCNAB2, SRPK2, CNTN1, PPP3R1, CLTB, NECAB1, DDX24, DNM1
Column: JPN-240026-at-2.pdf-129-ADAR_1

Genes (19): HNRNPA2B1, NDUFB6, CADM2, EID1, PRDX6, EIF4H, YPEL3, HIGD1A, RTN1, NDRG3, CCDC92, RUFY3, H2AZ1, GALNT17, CADPS, PCLO, BRK1, MAPK3, OLA1
Column: JPN-240026-at-2.pdf-130-CLSTN1

Genes (10): NDUFB10, TRAPPC5, BSG, PTPRA, MORF4L1, EPB41L1, YWHAQ, ELAVL3, HNRNPK, PNMA1
Column: JPN-240026-at-2.pdf-131-APP1

Genes (19): RPL5, MAP2, BSG, MAPRE2, ELAVL3, DYNLL1, MORF4L1, NDRG4, H3-3B, TRAPPC5, SYN2, EPB41L1, HNRNPK, YWHAQ, RPL28, PTPRA, NDUFB10, PNMA1, MAPT
Column: JPN-240026-at-2.pdf-131-APP

Genes (19): CELF4, MAP1A, TAGLN3, MLLT11, YWHAZ, MLF2, EIF1, SELENOM, NPDC1, SLC12A5, OCIAD1, YWHAG, ATP6V0A1, RNF11, AP2S1, WBP2, NAPB, ANK2, VAPA
Column: JPN-240026-at-2.pdf-132-PPP3CB

Genes (19): HBB, HBA2, ANXA1, MAP1B, SLC13A4, CALY, GFAP, PRKAR1B, CAPS, ARF1, HOATZ, RTN4, TTR, SLC22A17, PTPRN, HBA1, CHN1, ATP6V1F, DSTN
Column: JPN-240026-at-2.pdf-133-CAPZB

Genes (12): FOS, CFAP157, FOLR1, CIMAP1B, TRDN, ECM2, CAPSL, CP, SLC47A2, ZMYND10, CFAP126, FAM81B
Column: JPN-240026-at-2.pdf-134-FAM183A

Genes (18): CAPSL, CIMAP1B, SPARC, S100B, SLC47A2, VIM, ECM2, SERPINA3, ZMYND10, CFAP126, EEF1A1, FOLR1, PLP1, TRDN, FOS, CP, FAM81B, CFAP157
Column: JPN-240026-at-2.pdf-134-FAM183A_1

Genes (16): FTL, C10orf105, CD99, FAM107A, APLNR, CLU, B2M, HLA-E, CCL19, DYNLRB2, SPAG6, CRYAB, CRIP1, FOXJ1, AEBP1, ANXA2
Column: JPN-240026-at-2.pdf-135-S100A10

Genes (13): MYH11, CIMAP3, ZFP36L1, DYNLT5, ARMC3, S100A6, AHNAK, LRRIQ1, CLXN, DRC3, HBG1, GMPR, COL6A2
Column: JPN-240026-at-2.pdf-136-C1orf194

Genes (19): GMPR, CIMAP3, PTGDS, ZFP36L1, S100A6, PABPC1, GALNT15, MYH11, CLXN, LRRIQ1, COL6A2, AHNAK, DRC3, HBG1, TPT1, AQP4, ARMC3, SFRP2, DYNLT5
Column: JPN-240026-at-2.pdf-136-C1orf194_1

Genes (19): NUPR1, PTMA, RPL30, DYDC2, FHIT, ENTPD2, RPS24, CD44, RPLP1, TXNIP, RPS27, ADD3, RPS6, RPS25, RPS8, CRLF1, TF, RPL41, TJP2
Column: JPN-240026-at-2.pdf-137-CFAP73_1

Genes (18): RPL10, PLEKHB1, GNAI2, IGFBP7, RPL39, MNS1, FTH1, TPPP3, COL1A2, ID3, HSPB8, DBI, CPAMD8, IFI27, GJA1, RPL12, ECRG4, CD81
Column: JPN-240026-at-2.pdf-138-CFAP43_1

Genes (13): MORN5, RSPH1, SCD, FBLN1, HSPB1, SPMIP6, PLTP, DUSP1, AGXT2, FRZB, FLNA, TAGLN, MYL9
Column: JPN-240026-at-2.pdf-139-ZFP36

Genes (19): PLTP, FRZB, RSPH1, HSPB1, FBLN1, RPS3A, TAGLN, DUSP1, FLNA, RPS13, AGT, SPMIP6, SCD, RPL19, EZR, RPL17, MYL9, RPL5, MORN5
Column: JPN-240026-at-2.pdf-139-ZFP36_1

Genes (19): CCDC146, GPM6B, MOBP, SELENOP, CDK2AP1, ADIRF, TMBIM6, ACTA2, UQCRB, QKI, PMP2, CRB2, RPL13A, RPL34, HSPA1A, S1PR3, CAVIN1, MGP, RPL7
Column: JPN-240026-at-2.pdf-140-HLA-DRA

Genes (11): SERPINF1, MATN2, RPS20, SOX21, MSX1, NEK11, CNP, FBXO22, SRGN, SLC16A9, TSPAN6
Column: JPN-240026-at-2.pdf-141-RPL81

Genes (18): MSX1, FBXO2, TSPAN6, WLS, RPS11, CNP, GSN, CD74, SOX2, RPL11, AHCYL1, MATN2, SERPINF1, RPS12, RPS20, SLC16A9, NEK11, SRGN
Column: JPN-240026-at-2.pdf-141-RPL8

Genes (10): ANTXR1, CSRP2, ROPN1L, CALD1, EEF1G, SERF2, ITGB4, WWTR1, AK1, EFEMP1
Column: JPN-240026-at-2.pdf-142-RPL211

Genes (19): AK1, SERF2, RPL9, RPL37, GPRC5B, ITGB4, CSRP2, PRDX1, PSAP, ANTXR1, ROPN1L, EEF1G, WWTR1, MLC1, MYL6, RPL23A, CALD1, RPL35A, EFEMP1
Column: JPN-240026-at-2.pdf-142-RPL21

Genes (13): PDPN, RPL3, NMB, FGF11, NES, HSPA1B, LRRC23, IFITM2, ZIC1, RNASE11, DCN, TMEM231, CD63
Column: JPN-240026-at-2.pdf-143-CLIC1

Genes (19): ZIC1, RNASE1, NMB, HSPA1B, CBR1, CD63, GSTP1, TMEM231, IFITM2, DCN, IFITM3, LRRC23, PDPN, SNORC, EEF1B2, METRN, RPL3, NES, FGF1
Column: JPN-240026-at-2.pdf-143-CLIC1_1

Genes (13): NWD1, ELN, RPL23, CFAP90, PLEC, RANGRF, SSPN, IFI44L, TMEM123, HLA-C, PIRT, COLEC12, BAMBI
Column: JPN-240026-at-2.pdf-144-S100A11

Genes (18): NWD1, RPS19, HSPA2, CFAP90, HLA-C, ELN, MOG, PLEC, SSPN, ANP32B, RPL23, IFI44L, CLDN11, TMEM123, COLEC12, RPL18A, BAMBI, PIRT
Column: JPN-240026-at-2.pdf-144-S100A11_1

Genes (19): CFAP210, DDR1, RAB13, SYNM, PRDX6, NTRK2, KTN1, SOD3, HLA-B, RPS15A, FABP5, RPL22, RPS18, RSPO2, RPS23, RPL6, NPC2, JUNB, RPS14
Column: JPN-240026-at-2.pdf-145-RPL4

Genes (18): RPL36A, FYB1, CANX, PLCD3, RPS16, GOLIM4, LAMP2, PLAAT3, RPS9, ANXA5, RPS3, SLC39A12, RARRES2, DNAAF1, VCAN, DTNA, MT2A, NT5DC2
Column: JPN-240026-at-2.pdf-146-FEZ1

Genes (14): HEPACAM, PRDX5, RFX2, CCDC80, PDLIM4, PADI2, DNALI1, DEK, ERBB2, HSP90B1, MASP1, FSTL1, SERPING1, CCN2
Column: JPN-240026-at-2.pdf-147-DAAM21

Genes (18): CCDC80, MASP1, SLC14A1, PRDX5, DNALI1, FSTL1, CCN2, LITAF, HSP90B1, HEPACAM, PADI2, RFX2, PDLIM4, SERPING1, ERBB2, HMGB1, DEK, APOD
Column: JPN-240026-at-2.pdf-147-DAAM2

Genes (10): RPL24, OFD1, ISYNA1, SYNE2, SLC38A11, COMT, RND2, NACA, CNN3, CLDN5
Column: JPN-240026-at-2.pdf-148-ENPP21

Genes (19): H3-3B, NACA, OFD1, SLC1A3, COMT, CLDN5, CTSH, ID4, ISYNA1, SYNE2, CNN3, SLC38A1, RPL24, PPP1R14A, MARCKSL1, MGST1, JUN, RND2, MARCKS
Column: JPN-240026-at-2.pdf-148-ENPP2

Genes (15): DYNLT1, PLAAT4, HVCN1, HLA-DRB1, ENKUR, HLA-DPA1, TMEM176B, GOLM1, HLA-DPB1, HLA-A, YAP1, SRPX, NSA2, RPL27A, TPM2
Column: JPN-240026-at-2.pdf-149-RACK1

Genes (19): HMGN2, HLA-DPB1, PHGDH, TPM2, HLA-A, HLA-DRB1, RPL27A, TMEM176B, YAP1, FXYD6, PLAAT4, NSA2, DYNLT1, HLA-DPA1, GOLM1, H3-3A, HVCN1, ENKUR, SRPX
Column: JPN-240026-at-2.pdf-149-RACK1_1

Genes (11): STAT3, MDK, SLC4A2, C1S, IGFBP5, PPP1R1B, MSN, ITGB8, CETN2, PTTG1IP, TSPAN3
Column: JPN-240026-at-2.pdf-150-ST13

Genes (19): MSN, TMT1A, STAT3, MDK, YBX1, C1S, CLDND1, CTNNA1, PTTG1IP, EEF1D, STOM, TSPAN3, TLN1, ITGB8, SLC4A2, TSC22D4, PPP1R1B, CETN2, IGFBP5
Column: JPN-240026-at-2.pdf-150-ST13_1

Genes (14): LRP10, NPM1, GRAMD2B, LAPTM4B, BBOF1, MYLK, GABARAP, RDX, MUSTN1, IER2, UTRN, DPYSL3, ZIC2, SERPINB6
Column: JPN-240026-at-2.pdf-151-TUBB4B1

Genes (19): UTRN, IER2, FADS2, GABARAP, TIMP2, NPM1, DPYSL3, LRP10, ZIC2, RDX, BBOF1, SEMA3B, MUSTN1, GRAMD2B, SLC44A1, LGALS1, SERPINB6, MYLK, LAPTM4B
Column: JPN-240026-at-2.pdf-151-TUBB4B

Genes (14): PDLIM5, SYPL1, GNG11, TMEM176A, DDAH2, RPL14, COL6A1, EIF5B, RHOC, CALR, CYBA, GPX3, SEC62, FAM181B
Column: JPN-240026-at-2.pdf-152-RPS4X

Genes (18): RHOC, PDLIM5, SYPL1, SEC62, NEBL, DDAH2, RHOA, RELN, CYBA, EIF5B, GNG11, CALR, TRIL, COL6A1, TMEM176A, GPX3, FAM181B, RPL14
Column: JPN-240026-at-2.pdf-152-RPS4X_1

Genes (14): EMC2, ZCRB1, GNG12, VAMP5, NSRP1, CYBRD1, CDC42EP4, NAP1L1, SOX9, NFE2L2, ARRDC4, TOB1, EMX2, PNRC1
Column: JPN-240026-at-2.pdf-153-MTSS21

Genes (19): TAGLN2, CDC42EP4, NAP1L1, ITPKB, PBXIP1, VAMP5, GNG12, CYBRD1, SOX9, EMX2, NSRP1, TOB1, PNRC1, ZCRB1, C1orf198, EMC2, CLIC4, NFE2L2, ARRDC4
Column: JPN-240026-at-2.pdf-153-MTSS2

Genes (15): COL18A1, LARP7, ZFP36L2, SELENBP1, TMEM47, MT1F, PPDPF, SRP14, MSI2, SORBS1, NTS, ALDH9A1, NR4A1, GASK1B, TPD52L1
Column: JPN-240026-at-2.pdf-154-DDR2

Genes (19): MT1F, RBP1, TPD52L1, SRP14, SORBS1, SELENBP1, RPLP0, MSI2, HIPK2, NR4A1, TMEM47, GASK1B, ZFP36L2, NTS, MAOB, LARP7, ALDH9A1, COL18A1, PPDPF
Column: JPN-240026-at-2.pdf-154-DDR2_1

Genes (13): HMGN5, AQP12A, IQCK, BAIAP3, RPS27L, LTBP3, ENG, RAMP2, MID1IP1, KIF9, NFIA, BTG2, IL17D
Column: JPN-240026-at-2.pdf-155-SLC3A2

Genes (19): ID1, SEPTIN2, RAMP2, IL17D, RPS27L, BAIAP3, NR2F1, ENG, A2M, CERS2, KIF9, PTN, LTBP3, AQP1, NFIA, IQCK, HMGN5, BTG2, MID1IP1
Column: JPN-240026-at-2.pdf-155-SLC3A2_1

Genes (17): PNP, MORN2, SET, CAST, BBX, FADS1, LRP1, RHAG, CSTB, PLSCR4, CIB1, C1QA, PIERCE1, SEC11C, SRI, SSR4, HSBP1
Column: JPN-240026-at-2.pdf-156-NCL

Genes (19): CSTB, SPX, CD24, SEC11C, PNP, SSR4, SRI, BBX, FADS1, HSBP1, MT1E, SET, CAST, MORN2, PIERCE1, CD9, PLSCR4, CIB1, C1QA
Column: JPN-240026-at-2.pdf-156-NCL_1

Genes (11): ARHGAP5, PLXNB2, SH3BGRL, MLF1, ALDH7A1, HDGF, IFT57, RAMP1, SLC7A11, GSTM3, PPIB
Column: JPN-240026-at-2.pdf-157-PRCP

Genes (18): HES6, PLXNB2, CXXC5, HDGF, DNER, ALDH7A1, IFI6, GSTM3, SLC7A11, IFT57, MYBPC1, SH3BGRL, ARHGAP5, MLF1, ERBIN, GATM, PPIB, RAMP1
Column: JPN-240026-at-2.pdf-157-PRCP_1

Genes (17): PCGF5, LGALS3, TCEAL9, POLR2J, GOLGB1, PPIF, HIPK1, NACC2, ZEB1, METAP2, SKA2, TCTN1, CD151, SDC2, STARD7, DAD1, TMEM14C
Column: JPN-240026-at-2.pdf-158-DST1

Genes (19): HIPK1, TMED10, GOLGB1, STARD7, LGALS3, TCEAL9, TCTN1, LIX1, DAD1, NACC2, PCGF5, SKA2, METAP2, SDC2, CD151, ZEB1, TMEM14C, PPIF, POLR2J
Column: JPN-240026-at-2.pdf-158-DST

Genes (13): SPAG16, ID2, PJA2, MAF, CIRSR, BDH2, SAT1, NOTCH2, TMBIM4, SCARA3, CNDP2, NRBP2, PSENEN
Column: JPN-240026-at-2.pdf-159-GIHCG

Genes (19): RHOBTB3, BDH2, RNF13, MAF, CIRSR, HMGN3, MAP3K20, PNISR, ID2, CNDP2, SAT1, NOTCH2, SCARA3, SPAG16, FMNL2, TMBIM4, NRBP2, GCSH, PSENEN
Column: JPN-240026-at-2.pdf-159-GIHCG_1

Genes (7): ENAH, TIMP3, ATP6V0E1, SERPINE2, PDE4DIP, ZBTB20, CDO1
Column: JPN-240026-at-2.pdf-160-IFI27L2

Genes (9): GABRG1, ATP6V0E1, SERPINE2, ZBTB20, ENAH, PDE4DIP, TIMP3, CDO1, FABP7
Column: JPN-240026-at-2.pdf-160-IFI27L2_1

Genes (33): RPL36A, TMSB10, TUBB2B, RPL26, RPS2, TUBB, RPL37A, RPL11, RPS29, RPL41, RPS15A, ACTB, RPS18, RPL7, PTMA, NSG2, RPS27, RTN1, RPL39, MARCKSL1, STMN1, RPS4X, RPS3A, STMN2, RPSA2, RPS24, RPS8, RPL32, RPL13, SOX4, RPS19, ATP5F1E, SARAF
Column: JPN-240026-at-2.pdf-161-RPL10

Genes (34): GREM2, KCNIP3, B3GALT2, ATP5F1B, SLC1A6, TKT, GDA, IGFBP3, CARTPT, HNRNPH2, RGS4, TENM3, ADAMTS10, ST8SIA2, GRM4, STMN4, TDRD9, PARK7, OXCT1, COL13A1, SPINT2, C1QBP, PODXL2, EPHA10, CCT7, RAB3C, TBR1, SEMA3E, LDHB, CHN2, KIT, GRB14, FGFR1, SYT10
Column: JPN-240026-at-2.pdf-161-EFNA5

Genes (33): CAMK2N1, SELENOW, DYNLL1, PGRMC1, SCOC, YWHAZ, SNAP25, ATP6V1B2, ARF1, PEBP1, UBB, ATP1B1, SARAF, CHN1, MAP1B, SUB1, MAPK1, PLEKHB2, NEUROD2, GNG2, RAB6B, UHMK1, CACNG8, TMEM59L, UBE2S, UCHL1, NSG2, ATP6V0E2, YWHAG, YWHAB, STMN2, PGAM1, IDS
Column: JPN-240026-at-2.pdf-161-CFL1

Genes (29): TNC, ITPKB, AQP4, MSI2, GRAMD2B, NEBL, ZNRF3, SLC14A1, RORA, SORBS1, MAPK4, RANBP3L, CTNNA2, PARD3B, NPAS3, PRKG1, DTNA, ATP1A2, FMN2, ARHGEF4, SLC4A4, RYR3, NHSL1, ENTREP1, KCNN3, ALDH1A1, WDR49, BMPR1B, SFXN5
Column: JPN-240026-at-2.pdf-161-GFAP

Genes (32): APOE, ZNF428, BTG1, MIF, EEF2, RPL27A, RPS15, ACTG1, RPS10, RPLP2, RPS27A, RPS12, CCL3, RPS28, RPL3, RPL28, RPL9, RPL15, RPS6, RPS14, PPIB, CCNI, SF3B6, RPL35A, FTL, RPL6, RPL30, RPS23, RPS13, RPLP1, FTH1, RPL18A
Column: JPN-240026-at-2.pdf-162-HNRNPA1

Genes (34): NTNG2, GPR63, BZW1, FXYD7, GOT1, HOPX, LPGAT1, SNCB, IFI6, CCND2, PDE10A, ATP5PB, EEF2, OSBPL5, TPI1, GHITM, SULF2, MKX, COPS8, LRRC47, LRPAP1, ARPC5L, ASNS, ATP10A, ATP11C, ATP6V0D1, MYO1B, NWD2, CCK, SLC22A17, LSM4, HS3ST4, ATP5F1A, B3GALNT1
Column: JPN-240026-at-2.pdf-162-SYT5

Genes (33): LY6H, TSPYL1, MTPN, PGM2L1, CAMK2B, NEFL, PHYHIP, THY1, NNAT, SLC17A7, NRGN, NEFM, CCDC85B, NAPB, PNMA2, TOMM20, CAMK2A, YWHAH, BASP1, HOPX, BEX4, EEF1A2, PEA15, CALM3, OLFM1, CREG2, DKK3, TPI1, CPLX2, NPTXR, TUBB2A, CALM1, PCSK1N
Column: JPN-240026-at-2.pdf-162-SCN3B

Genes (31): ITGB4, NTM, LMNTD1, AQP1, CTNND2, GPM6A, CARMIL1, STON2, GPR75-ASB3, ATP13A4, DCLK2, ADGRA3, CAMK2G, SLC1A3, ARHGEF26, SLC25A18, CDH20, CD44, PAMR1, PDE7B, ABLIM1, GLI3, FUT9, LRIG1, NTRK2, RGS20, PRDM16, PREX2, SOX5, ACOT11, GJA1
Column: JPN-240026-at-2.pdf-162-TRPM3

Genes (32): RPL7A, ERH, RPS16, NR2F1, MLLT11, PDIA6, ANKRD36C, CCL4, CFL1, RPSA, NLRP1, NUDT3, MOB4, RSRP1, HNRNPH2, RPL8, RPS20, FAM133B, RPL27, RPS4Y1, SRSF9, RPL4, PPDPF, COX20, FAU, RPL12, RPL5, RPL18, RNF5, HSPA1A, RGS1, RPL24
Column: JPN-240026-at-2.pdf-163-RPL37

Genes (32): HDAC2, ST3GAL6, PEG10, HMGCS1, TMEM9B, DISP2, GRINA, ENO1, CPNE4, SEL1L3, TMEM9, TUBA4A, GHR, BBLN, MTCH1, SLC6A7, RAB3A, AP2M1, MLF2, NEUROD6, ETV1, NDN, PRDM8, L1CAM, ATP1A3, STAMBPL1, RHOBTB1, IGSF8, CNOT7, TMEM132A, SLC25A4, KLRB1
Column: JPN-240026-at-2.pdf-163-SDK2

Genes (26): TRIR, PSMB7, PTMS, LUC7L2, BASP1, DDT, NBEAL1, PYURF, EIF1, SOX2, NOP53, RPS21, ERV3-1, TCAF1, MYDGF, UBC, RPL23, RPLP0, MRPL57, PABPN1, NACA, CFAP20, RPS7, C1QB, GAPDH, TPT1
Column: JPN-240026-at-2.pdf-164-349A22_5

Genes (27): SEC24D, LPL, TMEM196, AFF2, TAGLN3, RPS26, ARHGAP42, INPP5F, TRPC5, STMN3, ACLY, MLIP, RRAGA, GOLGA7B, EMID1, WWC1, TAC1, CALR, DHCR24, PODXL, FKBP1A, FOSL2, RAD21, KCNQ5, DGKH, ARF3, SERBP1
Column: JPN-240026-at-2.pdf-164-RASGRF1

Genes (29): RPS21, C18orf32, NACA, LUC7L2, GAPDH, EIF1, SOX2, UBC, MRPL57, PYURF, RPS7, TPT1, DDT, TCAF1, PSMB7, NBEAL1, PABPN1, CFAP20, CITED2, NOP53, ERV3-1, RPL23, PTMS, EIF4A2, BASP1, TRIR, RPLP0, C1QB, MYDGF
Column: JPN-240026-at-2.pdf-165-NFIB

Genes (31): DGKH, RAD21, RRAGA, WWC1, SERBP1, HEG1, TAC1, ARHGAP42, ACLY, STMN3, TAGLN3, LPL, RASGRF1, GOLGA7B, SEC24D, MLIP, CALR, ARF3, INPP5F, EMID1, NRIP3, KCNQ5, RPS26, FOSL2, FKBP1A, AFF2, PODXL, IL6ST, DHCR24, TMEM196, TRPC5
Column: JPN-240026-at-2.pdf-165-C4orf32

Genes (27): TLCD3B, H2AC18, CALM2, VSIG4, ITM2B, CPE, HNRNPK, HSP90AB1, CIRBP, H1-0, PRELID1, TUBB2A, C1QA, HMGB1, STUB1, HNRNPA2B1, SUMO2, MTPN, GTF2IRD2B, SYNC, DCX, TERF2IP, NAA38, RTN4, UBA52, ADGRG1, PODXL2
Column: JPN-240026-at-2.pdf-166-PTPLAD1

Genes (34): HSPA8, APBB1, TUBB4B, DCTN1, CTNNB1, ARRDC4, ATP6V0B, UBC, BCAS1, KIF21B, RFK, FLRT3, SEZ6, ATP6AP1, RELN, B4GAT1, PCDH11X, XKR4, PRXL2A, COBLL1, BEX5, GALNT2, LRFN2, NCALD, CHST11, RAB3B, ATP5MC3, HSPA5, MAGEH1, GPC6, PCYOX1, TUBB4A, BNIP3, EPHA3
Column: JPN-240026-at-2.pdf-166-SCOC

Genes (25): SFPQ, SDR39U1, BUD31, TMEM123, CFAP97, HSPA8, MARCKS, BTF3, B2M, CRYAB, RAB5IF, JUNB, FAAP20, NOC2L, UBB, DNAJC7, SRGN, SRP14, TYROBP, FOS, YWHAE, HSPA1B, GPC2, DDAH2, AIF1
Column: JPN-240026-at-2.pdf-167-PRR4

Genes (32): ADAMTS3, VGLL3, WDR1, NPDC1, DPY19L1, CDH12, CYCS, FAM131A, TPPP, SFMBT2, NRP2, SEPTIN8, IL1RAPL2, RASAL1, NRN1, FAIM2, USH2A, DPP10, SYT13, ARPC4, ATP6AP2, NAMPT, CLMP, PCDH10, RERG, HSPD1, ELOVL5, SPRYD3, GSAP, RETREG1, SLC38A1, PNMA1
Column: JPN-240026-at-2.pdf-167-MDH1

Genes (31): HLF, NAP1L3, GNAI1, OPRM1, KIF5A, GPD2, HS3ST2, SLC9A5, TRPC6, MCFD2, SLC25A3, TCERG1L, PCDH17, TMEM59L, MEGF8, ATP6V1B2, MARCHF1, GMFB, TRHDE, FAM171B, SERINC3, SATB1, PPP2R1A, ST18, DPYSL5, SCG2, PKM, PTPRG, PMEPA1, RARB, NREP
Column: JPN-240026-at-2.pdf-168-DIRAS2

Genes (31): TBCB, SORCS2, ARPP19, VDAC1, NR4A2, SV2A, CLCN4, EID1, SYT7, ST8SIA3, NRGN, APLP1, ELAVL4, CXXC5, PPM1L, ITM2C, NPTX2, RXFP1, RPH3A, PDE7B, NCAN, CDH13, KCNAB1, SLC6A17, CXADR, MARCKSL1, ST6GAL2, PGRMC1, H4C3, TSHZ3, NAP1L2
Column: JPN-240026-at-2.pdf-169-HPCA

Genes (31): UBQLN2, ERLEC1, ACVR2A, ITPR1, CMAS, NRG1, PNMA8A, SYT4, CLIP3, ATXN7L3B, WIPF3, IPCEF1, RPS4X, NEB, SET, SYN1, NR2F1, NXPH1, SLC8A3, DSCAML1, UCHL1, NPTX1, TOMM20, ARL6IP1, DACH1, YWHAH, COL12A1, CPNE2, HRH2, ARL6IP5, DNAJA1
Column: JPN-240026-at-2.pdf-170-SCGN

Genes (29): LRRN3, ZNF804B, POSTN, ATP6V0E2, L3MBTL4, TIMP2, BEX1, NTF3, PGM2L1, SSTR2, BEX3, CYTH3, ENO2, MGAT5, SH3RF3, SERINC1, NEURL1B, SEMA3A, TSPYL4, FSTL4, SYTL2, CPE, FXYD6, NEUROD2, SOX5, PROX1, ETFB, COXFA4, GABARAPL2
Column: JPN-240026-at-2.pdf-171-MATN1

Genes (32): ROBO2, PLCH1, SPARCL1, HTATSF1, GAD2, FMN1, GAPDH, REEP5, MAMLD1, SLC6A1, RPS2, PRNP, CFL1, GABRA1, VSNL1, MATR3, CD24, GAREM1, KHDRBS2, CHRM3, GABRG1, PTGFR, ENC1, HSPH1, PCSK1, PDYN, TSPAN7, CNR1, AKAP13, OPCML, ZNF385D, SFRP1
Column: JPN-240026-at-2.pdf-172-PCDH19

Genes (31): NDRG4, VAMP2, FANCC, PCSK1N, TUBA1A, CDK5R1, DMRT1, SARAF, ATP1A1, GRIK3, TSPYL1, TMSB4X, IGSF21, LHFPL6, ARF1, NAPB, EPHB1, HBA1, PEBP1, LRMDA, NGEF, NFE2L1, FRMD4B, FNBP1L, TAFA4, RALYL, PCDH20, THSD7B, LINGO1, MPPED1, CBLB
Column: JPN-240026-at-2.pdf-173-PDE1A

Genes (32): NEFL, SV2C, B3GLCT, HS3ST5, THY1, YWHAB, TMEM132C, IL1RAP, GRP, GABRA5, ENOX1, PSAP, CBX6, TRPC4, PDLIM5, BRINP3, CSMD2, TUBB2A, HSP90B1, PLCXD3, POMT1, PID1, B3GAT2, SYT11, KIAA2012, CLU, PNMA2, ATP1B1, PTCHD4, NIPAL3, TCEAL2, CXCL14
Column: JPN-240026-at-2.pdf-174-GRIP1

Genes (26): LRRTM3, COL25A1, CALM2, SUSD1, FOXP2, SLC44A5, PTPRD, HECW1, CALM1, EMX2, SATB2, CARMIL1, NCDN, GRIK1, CALB1, ADARB2, TMEM178B, CALM3, SEMA6D, TRHR, PTPRT, NEGR1, VWC2L, NELL1, FGF12, HSP90AB1
Column: JPN-240026-at-2.pdf-175-NTNG1

Genes (29): DCX, RPS2, NRP1, VGLL3, ASIC2, POSTN, RPS14, PLPPR2, ZFPM2, DSEL, PROX1, CXADR, ANK3, PCLO, PGM2L1, RPS19, CNGB1, EPHA4, COL25A1, SYN2, NEUROD1, SEZ6L, EDIL3, TENM2, BLCAP, GABRB3, ST6GALNAC5, CELF5, SOX11
Column: JPN-240026-at-2.pdf-176-Zhou_et_al_2022_positive_gene_weights_defining_imGCs_in_humans

Genes (33): PCDH20, KIAA1549L, ENC1, SLC6A7, PTPRO, DISP2, C8orf34, PKIA, MGAT4C, LINGO2, MYT1L, BASP1, CAMK2A, ATP8A1, CRYM, TMEM130, NRXN1, ZMAT4, RPL27A, SSTR2, PPFIA2, CAMKV, ADCY1, NTRK3, GNAS, CXXC5, DAB1, CREG2, IGSF3, EFNB3, DLGAP1, SEMA5A, STMN1
Column: JPN-240026-at-2.pdf-177-DLG2

Genes (35): NALF1, KCTD16, PDE1A, PTPRD, PEBP1, CAMK2B, ATRNL1, NSD3, DCLK2, OLFM1, NCKAP5, SHISA9, ZNF428, XKR4, DNAJC6, GPHN, BCL11B, GRM5, ZNF804A, NKAIN3, C1QL3, TMEM35A, ELK1, VWC2, TSPAN7, CLSTN2, FGF14, GRIN2B, PSAP, FRRS1L, KIF5C, SARAF, HECW1, NEUROD2, TRIO
Column: JPN-240026-at-2.pdf-178-HTATSF1

Genes (35): PALM2AKAP2, ABLIM1, RPRM, EXOC6B, CPLX2, DPYD, TUBA1A, ST18, LRRTM4, FRMD4B, SH3GL3, DGKG, DCLK1, FAM171B, CADM2, MAPT, RAPGEF4, AUTS2, FRMD4A, RTN1, NCAM2, SPOCK3, CA10, ANK2, DIP2C, PRKG1, AGAP1, DNM3, DCC, GRM7, CNTNAP4, GRIK2, CACNA1A, KIRREL3, MAP4K4
Column: JPN-240026-at-2.pdf-179-MAP1B

Genes (11): OLFM1, TSPYL1, NRN1, NEUROD2, PROX1, NPTX1, CD24, CALM1, NRGN, ENC1, BHLHE22
Column: JPN-240026-at-2.pdf-180-NCDN

Genes (11): NAPB, PCSK1N, SYT13, HPCA, PGM2L1, BEX1, PNMA2, ARF1, TMEM59L, TOMM20, THY1
Column: JPN-240026-at-2.pdf-181-TSPAN7

Genes (5): AQP1, AQP4, NTRK2, TNC, GJA1
Column: JPN-240026-at-2.pdf-182-GFAP

Genes (5): NEBL, CTNND2, DTNA, CAMK2G, PITPNC1
Column: JPN-240026-at-2.pdf-183-ALDH1A1

Paper: PMC11495544 (part 2 of 2)
